Paper: PMC3650520
Source: Rummagene, which extracts columns of genes from supplementary tables. Genes are given as human symbols even where the study used another organism, and not in the table's order.

Column: fgene-04-00078.nxml--Gene_nearby
Caption: more of the OC lesion score traits. Significant SNPs were distributed along chromosomes (SSC) **3**  SNPs associated with OC lesions scores according to GWASTMEM132DC12orf49MED13LTBX3, TBX5MOB1ATBC1D9PTPREMGMTMKLN1BRAFNDUFA12SPTLC1DPP6PLEKHH2KRT8RASL11BBROX
Genes (16): BRAF, SPRING1, BROX, MED13L, TBC1D9, TMEM132D, RASL11B, PLEKHH2, SPTLC1, KRT8, MKLN1, MOB1A, MGMT, PTPRE, NDUFA12, DPP6
